Paper: PMC8951729
Source: Rummagene, which extracts columns of genes from supplementary tables. Genes are given as human symbols even where the study used another organism, and not in the table's order.

Column: viruses-14-00553.nxml--Upstream_Regulator
Caption: identified as the most statistically significantly enriched upstream regulators of these identified acute-phase proteins (**Table 3**)  Top 12 upstream regulators (acute-phase response signaling)HNF1AIL6HNF4ATcf 1/3/4Hmgn3OSMCEBPBSTAT1STAT3IL6STTNFIL6R
Genes (10): CEBPB, HNF1A, HNF4A, IL6, IL6R, IL6ST, OSM, STAT1, STAT3, TNF
